Paper: PMC7746703 (part 1 of 2)
Source: Rummagene, which extracts columns of genes from supplementary tables. Genes are given as human symbols even where the study used another organism, and not in the table's order.

Column: 42003_2020_1491_MOESM10_ESM.xlsx-Up-regulated_pathways_in_iBasal-Symbol
Caption: Supplementary Data 7
Genes (88): CD38, CXCR6, CD3E, FPR1, MME, DYSF, APOL3, HBEGF, GZMH, CTSK, LILRB2, GZMA, SLC39A14, LRRN3, ZBTB32, PRKCQ, FCGR3B, FCAR, CCL4, GGT1, CD3G, MARCO, LTA, APOE, CXCL5, COLEC12, ME1, MICAL2, CD84, CEACAM3, G0S2, WDHD1, IL12RB2, CLEC5A, CD6, PHEX, MS4A4A, CREB5, BIRC5, COL8A2, CRISPLD2, ANOS1, LRP8, DPP4, SYNGR3, PMCH, CD28, GNLY, DGKI, HPSE, CHI3L1, NEIL3, KLRD1, S100A12, SLC22A4, SGCB, PCOLCE2, CD2, LAIR2, CD70, NKG7, MSR1, EMP1, PTGIS, CSF3R, FN1, KLRK1, ANK1, CSF2, CD68, SH2D1A, CD163, BCAT1, CD3D, DOK5, BST2, IFNG, CDC25C, CTLA4, CCL7, GSTA4, MGAM, CENPF, PDE4B, RUNX3, CYBB, TRAT1, LCK

Column: 42003_2020_1491_MOESM4_ESM.xlsx-Gene_cluster_M1_2_E1_2-M1_genes
Caption: by distinct molecular patterns across somatic mutation, DNA copy number, methylation and GE (Fig. **1**)  Supplementary Data 1
Genes (1853): SMYD3, ECHS1, SLC7A8, DGLUCY, LCOR, FOXI1, PDE6B, SCAP, TDRKH, EPO, TM2D3, ITPRIPL2, CMIP, BTG2, RAPSN, FAM186A, CHAF1A, GFPT1, ZSCAN29, LGI4, ZNF233, PALM, ASCC2, ULBP1, RPN1, ARHGAP28, WIPF3, CMA1, PRLR, DLL4, MYO18A, SLC7A9, SETDB1, CHST9, CRB3, ZNF585B, GCM1, LCORL, DAPP1, TBC1D8, BCL11B, VGLL3, ZHX1, TMEM135, ELOVL6, GNL3, FOXA1, LRRTM2, COX6B2, SAFB2, ORMDL3, FABP5, NLRP9, DLEU7, ERBB3, CHMP4C, PWWP2B, TBC1D9, BMP8B, TCERG1, LINGO3, NME3, SLC19A1, STN1, RALBP1, PLIN1, ABCB5, LRATD1, LRRC1, GRAPL, ARL10, FAM133B, CHN2, ZNF534, TPTE2, ZNRF3, KCNA7, ZNF292, POP7, FSD1, MYSM1, ZNF219, LRRC7, ACSL5, DENR, CFAP45, OR2H2, KIAA0408, STAR, UGT2B15, RPP25, CHRM2, DBX2, IRAK2, FAM174A, GARIN2, ELFN1, OR52N2, GRIA4, CACNA2D2, SS18L2, RBM47, RAI1, ZNF660, SDC1, PCDH20, NECTIN1, ACOX1, RAB40C, SEC61A2, PHLDA3, C1orf53, NOS1, SGF29, TIGD2, ERICH3, ZC3H4, LRRC69, LRRIQ4, TEF, CD5L, CBLN2, GRIN3A, GPR15LG, GSG1L, RWDD3, MYCL, SSBP1, THUMPD2, CNGA4, MPV17L, CCNA1, ARID1A, FGB, DAW1, LPAR6, CCL8, ZFPM1, ST3GAL1, IGSF9B, LRAT, SLC10A6, SLC30A8, HSD17B1, RASSF5, PLEK2, KRT27, BDH1, LRRC8B, KRT10, NSUN7, EOGT, SALL3, SYPL1, NPR3, JMJD7-PLA2G4B, EME2, MYRF, INSL4, DIP2A, HIF3A, EDEM3, TIFA, MGAT1, ZNF93, VSX1, HOXB3, AMY2A, NR2F6, MFN2, KRT5, FGF19, GABBR1, THEM5, ZFYVE9, MTUS1, NEDD9, PDE8A, BBC3, ZDHHC19, ATF6B, HSPA1L, FTCD, TRIM50, RBM12B, SLC24A5, DLX6, KCTD16, NGEF, EPDR1, SLC26A8, SACK1C, SIDT1, SLC6A15, NPHS1, SEMA4B, PTCD3, NDUFA13, PLA1A, WSB2, ZNF84, SLC25A21, CEP70, TH, ZIM2, TMPRSS11A, EPHA5, KRABD2, NMD3, DNAJC5B, STPG3, IRS1, COP1, GALNT9, C4BPB, TMEM117, COL6A5, SLIT3, FUZ, COL28A1, SLC23A2, ACAA1, CATSPERE, FSCN3, FTH1, ZNF681, FAM177B, HMG20A, SYN2, CCDC15, RAB6C, PBX1, GLCCI1, TEKT5, FAM169A, MAT1A, FNDC7, BMP7, SALL4, TULP4, IGFBP4, SAMD3, KCNJ16, ALKBH2, MCC, SHISA3, SERPINA11, EBF1, CAB39L, DLK1, MAST4, RNF149, TCEA1, SREK1, ZNF470, NYAP2, PEX14, ABHD2, POLR1D, KRT20, SAMD13, GRIA2, RPRD2, TIMMDC1, PLEKHF2, BMI1, CATSPERG, GPR26, UBXN10, ZNF844, ADAM10, GPRC5C, THSD7A, PXMP2, HSPE1, LHX6, WASL, PPP1R3C, ATP5PB, C11orf52, CRYBB2, CAPN11, CISD3, MBOAT4, ZNF609, RPL38, OMG, SLC23A3, EXOG, ERRFI1, TP53INP1, SGK2, RECQL5, GPR85, CACNA1I, PABPC1, ZSCAN1, MLXIPL, DENND2D, NMB, ANXA4, ITCH, GP6, EDARADD, TBX6, ANKRD1, H4C4, SYNE3, KLK14, SMPD2, TPCN1, SLC16A11, HSD17B2, CATSPERT, PHF21B, ZNF577, TBC1D12, SRC, TMEM61, RPSA, STT3B, NQO1, TRIM26, TSPAN8, AHSG, KIF5C, ZNF469, FOXE3, TMEM108, ZSCAN18, PPDPF, LYPD6B, CNTN6, DNAJA4, DVL1, ZNF576, CRIPTO, MYRIP, MSMB, HDAC2, DIPK2A, ZBTB48, BMP3, ARL4A, LYPLA2, TSHR, LYPD3, FBXL16, STK36, TOX3, ZBTB18, VSIG10, ZNF830, MSMO1, MDGA2, SLC13A4, ZNF304, PKDREJ, CDC42EP4, TMEM115, EFCAB3, BCL9, FGGY, HMGCS1, NEU4, DPP10, SLC35B3, KCNK2, ZNF214, ATP5ME, RFC3, MT1G, SELENBP1, SOX13, IRF2, NUDT12, SNX31, RAB11FIP3, SRSF1, LUM, ZSCAN2, WDR20, KLF3, MARS2, GALNT4, GABRG2, B3GALT1, WDFY3, PFN2, ADARB2, EFS, DPYSL4, CILP2, FGF12, ARB2A, TXNIP, CCDC177, PLA2G2F, LDAH, KDM3B, SLCO1B3, MTERF1, PTAFR, IFNG, CCNP, ANKRD13A, FANCI, SMIM11, PRXL2A, GFOD2, MVK, CCR3, DUOXA1, THEM6, PPP1R1B, KCTD11, ZNF556, CCL11, ANK3, CNRIP1, MUC2, SEMA4A, SPRN, ASB5, TAMM41, FUT9, CNNM4, PRG2, CEP15, GPR141, GATA3, CCDC57, ADGRV1, UBTD2, SGSM2, ZBTB20, RERGL, ZBTB39, F2RL3, TPPP, HPGD, STAU2, ID4, CD300LG, GPLD1, DOP1B, FOXL2, FBXO34, DMPK, NEFM, CAPN1, RIC8B, TKT, KYAT3, BCDIN3D, ACER2, GPR83, CREB3L4, PDIK1L, ZNF471, TMBIM1, MAP4K5, ACOXL, KLHDC9, MFSD6, C9orf50, FBXL17, KLRC1, PRRT1, MAGI1, PDE7B, FABP2, SOST, CNGB3, PLEKHG7, KCTD6, UQCRHL, CFAP74, ZCWPW2, APOB, KIF1A, ABCD3, PLEKHA6, RAP1GAP, CHRNB4, TMEM87A, PARD6A, PIGL, LRRTM4, WASHC3, HSD17B14, UQCC1, TMEM156, ENTPD5, CCDC146, ISOC1, AFP, RTKN2, WDR86, AICDA, ZFHX3, HGS, TCF7L2, FCRLB, TFR2, ST6GAL2, USP48, VPS37D, PNLIPRP3, SMIM19, TEK, TMEM39A, RPH3AL, OXLD1, KCTD21, DCC, ZNF880, KRT19, TEX15, SCGB1A1, CD320, CABLES1, SSTR1, BOLA1, LDB2, FUCA2, CDC14A, SCMH1, PER3, USP54, BTBD7, NSMCE3, JMY, CDH26, ACRV1, SFMBT1, STON2, ADAMDEC1, GTSF1L, ABTB3, PROM2, SGPL1, ZPLD1, TNFRSF10B, SLC8A2, ADCY10, SAA4, PYM1, KERA, ZBBX, SLC44A2, LGSN, FABP4, BFSP2, THAP4, ZNF264, CLDN4, ABCA8, C5AR1, CRIM1, ADIPOQ, KIAA0319, B3GALNT1, IGLON5, MANBA, LRRIQ3, AGMO, CRB1, SLC9A4, ZMIZ1, CTNNA2, CNTNAP4, SYT4, GDF7, OIT3, HAS3, LGALS3, DHX9, IGFBPL1, SERPIND1, TXK, UQCRQ, ATP1B1, GRK7, GDF10, SESN2, ZCCHC8, SMIM15, ZNRF1, PPFIBP2, CAPNS2, ST8SIA2, GPC1, SEMA5A, HAO2, TOP2A, PTPRH, KIAA0319L, VAV3, HMGCL, CAMK2G, TPD52, PYCR2, ZBTB40, TULP1, HSPB3, TSPAN13, GOLT1A, SVEP1, GJA9, CGN, CHD7, ANKMY2, CHL1, SLC6A16, MYO18B, SPRTN, YPEL1, ANXA9, SSR2, MMP1, CTAGE1, CORT, PAQR3, GSS, CXADR, NPTX2, EFCAB10, PGS1, SAMD15, MTARC1, PA2G4, FUCA1, GAS2L3, RPL23A, ALOX12, NRXN1, CCL15, RXFP1, TOP1MT, POLR1H, FAM135B, SH3BGRL2, DNAH12, DNAH1, STON1-GTF2A1L, CRYL1, ZACN, ADGRG6, NOTCH4, SLC11A2, NEDD4, GPR88, CCN5, CTF1, TBX1, AHR, TMEM127, ADNP, UTS2, DGKE, ZNF700, TMEM125, FBXL14, CIPC, ADGRF1, SPNS1, LPAR2, RAB25, VPS13A, ZNF16, ZNF236, DGUOK, RAVER2, FAM25G, HPS4, ENTPD4, LEMD1, PKHD1L1, ACBD5, WSB1, MSL1, NDFIP2, RP1, SPATC1L, CLDN6, MTSS1, IL26, TMEM181, SACK1F, RETN, MAP3K9, PLCD3, DGKZ, SLC9A1, LGALS4, AHSP, PCDHA11, GPR39, TCP10L, WDR77, TOLLIP, TPST2, RTN4IP1, TCIM, UNC13D, CACNA1D, SFMBT2, ZNF138, SPTA1, NKAIN2, HOXA5, KATNAL2, ELF3, PCDHAC2, TMEM94, TSPYL5, MAML3, FOSB, DHRS3, CDK3, NRIP2, ZNF398, OR7C1, ARHGEF15, BPGM, SHISAL2A, LPAR1, PLEKHG5, EMP2, GSR, CBR4, RAPGEF4, PZP, POU5F1, SERPINB7, SPRR3, CYB561D1, SGCG, GPAT2, PDCD6IP, CEL, TMEM25, HOXA3, MAP4K3, PSORS1C2, ELOVL7, TCERG1L, ABCC3, PLTP, WDR64, PIK3C2G, ZNF572, MYO16, TSPAN12, SLC25A23, ORMDL1, ZNF282, DIS3L2, TFAP2E, GUCA1B, RIPK4, PGAP3, CFHR1, UGT1A6, AFTPH, RPLP1, CYP2C18, HNF1B, SEMA3C, PPM1E, OPCML, ADGRF4, FMO3, ST6GALNAC1, HOOK2, PAK1, MAPT, PLPP2, FRG2C, FNDC11, KIAA1217, ZNF766, DSCAM, LGR4, NAIF1, CCDC42, POR, MYOZ2, KRT2, ZNF205, SLC16A5, ERN1, ITM2C, CAMKK1, MCCC1, YOD1, AMMECR1L, SLC1A7, TRAP1, GDNF, SPRED2, CDH1, REG4, MB, TNRC6A, SCD, TMPRSS12, FAM20B, ALDOC, ULK4, NFKBIA, TRAT1, DGKA, CLK1, KDF1, KRT75, ATG4D, A1BG, ELAVL4, DOCK1, SPG21, GCFC2, ZSCAN5A, ITM2B, PTK2, PPARG, IL1RAP, EVA1C, E2F5, TBX2, RXRG, PPARGC1A, VSIG2, KCNA1, KCNJ1, TRNP1, FAM111A, CCN6, EPOR, FCRL4, PHF2, HOXD9, LRFN1, DICER1, CFDP1, EHHADH, PERP, BTBD3, COL3A1, KRT13, ZNF83, PRR7, PTPRF, ALDH8A1, WNT9B, TAF1L, AP1S3, PCMTD2, TRIM2, ZNF141, AKAP7, ENTPD3, CSNK1G3, FCRL2, JAKMIP3, CCDC92, PLCB1, SACK1B, PIGB, MARF1, RASSF6, PLA2G4D, SCUBE2, ZNF385A, HCAR2, IRAG2, COX19, FHL2, PACS1, ZNF878, ETV6, IFT140, RNF170, MAFA, NCOA3, RAPGEF2, ARHGAP42, XYLT1, PLB1, RDH8, AIFM3, CBFA2T2, KLHDC2, RAB8B, KXD1, DISP1, DHX40, DNAH6, SPATA21, DGKH, ZNF354B, IVL, GDPD4, HYAL4, KRTCAP2, ADTRP, OLR1, TAS2R13, GIPC1, PATE2, TMEM106C, NAV1, S100A6, NTN4, TACR3, TMCO2, YJEFN3, PFKFB2, CCDC141, TRHDE, UGT1A10, CNDP2, PLCH2, ERP27, YBX1, NFAT5, MAPK8IP3, UCP2, MSLN, TP63, AMIGO2, ELMO3, ABLIM1, LIPH, ZMYND12, SLC35F3, SLC39A2, GBA3, BCL2L14, SP1, EFCAB14, EZR, PPP2R2B, HIGD1B, RNF112, HRK, SEMA4G, OCA2, SCAPER, GEM, CLEC4M, REPIN1, ATP8B1, CMYA5, TMEM62, TYRP1, CFAP65, UCN, ANO2, ASB14, ADCY1, NTMT2, PRR18, DAP, LILRA5, CYP4B1, QSOX1, GRAMD2B, GRIP1, ATP5MK, SCG5, WDR6, PLPPR4, CD55, SMAD3, MINDY1, DHRS2, PUM1, HFE, THRSP, GSTA1, EPHX3, TRIM8, CNTN3, UQCRC1, ATP1A4, SLC4A7, C8orf48, GNG3, TAOK3, A4GNT, MTMR4, MT1A, ZNF234, ACY1, ZMAT4, TNNC2, BHMT, CDH23, RIOX2, PIK3IP1, KBTBD8, MB21D2, SLC30A2, TMEM167B, KIAA1671, SCG3, HMOX1, BHLHE41, SLC14A1, NIPSNAP3B, HMGCS2, WDR49, TYW5, PNKD, DUSP5, CARHSP1, CCDC186, SPRY4, SAXO5, CENPV, MYT1, SYT8, TDRD5, TMEM215, CLK2, NAAA, WT1, GABRA5, PLEKHN1, OXSM, PRELID3B, TRIP6, GTF2A1L, SPAG16, IKZF4, SOSTDC1, EXPH5, TFB2M, CNTN5, FHIT, ERI2, SORT1, ZNF750, MFSD2A, CCNG2, NUDT13, MMEL1, CLDN1, ZNF701, LHX4, ZNF785, PLA2G4F, ASXL3, GPR15, LSMEM1, ZNF823, ZNF287, POU2AF2, CDH8, STEAP2, ACACB, PLAAT1, SEMG1, BCAS3, TTC22, IL19, HOXB6, ANKRD13D, LRFN2, FGG, ASB8, APCDD1, BCAT2, TMEFF2, IL23R, CARD18, IL20RA, DEUP1, INSM1, MADD, ZC3H11D, HPGDS, SLC48A1, TUFT1, DNAJA3, BAIAP2L1, C9, SLCO1B1, NTPCR, EPCAM, CD207, SAMSN1, DCDC2, SERPINB4, HEPN1, SOWAHC, TEN1, RAB33B, PLBD1, KIR2DS4, CYB5A, CCL25, COL22A1, ZNF615, MEMO1, STK11, PROX1, DTX3, CSTA, EIF6, RHBG, GPATCH8, OBP2A, CLPB, USH2A, RAVER1, CCDC30, KDM4B, NANOS3, RTKN, SLCO4C1, CFAP46, ZNF583, GMFG, ADAM28, EXOC3L2, AMPD1, MTCL1, TJP2, PLPP1, DEPTOR, COXFA4L2, ATAT1, S100P, PRPS1L1, FAM78B, PPM1L, DLX3, GJB5, CYFIP2, CHD6, PTTG1IP, C7, TLE3, SLC38A1, FLT1, TACC1, ODAPH, RAB11FIP4, CYP7A1, TMED6, BLNK, CDH10, TAFA4, SLITRK6, B3GAT2, GNG7, TET2, SLC46A3, EFHD2, ZNF586, WDR45B, ZFYVE21, MMADHC, STK38, NIBAN2, TINAGL1, GPIHBP1, SLC13A3, RNF19A, PKHD1, CCDC150, SEC16B, HS6ST3, SRSF5, SLC39A12, LYPD5, SKIL, SPINT1, C1QTNF7, PRR13, GAPDHS, MTIF3, APOD, TMEM170B, SLC25A47, CDR2, MED25, ALKAL2, SLC26A11, PXYLP1, OXR1, SUPT7L, REPS1, UACA, SELENOP, WDR90, CILK1, TMEM182, ANO6, NHERF4, FTL, MAGEF1, RGS22, CNOT6, CR1L, DYNLRB2, ZNF677, TEKT3, TSHZ1, IL38, CLEC3B, ERMP1, STXBP5, DBNDD1, FAM170A, SBSPON, GRM7, ZNF502, ZBTB4, CAPN3, NAGK, EIF3L, CPEB1, HEXD, PRB3, HACD3, IZUMO1, MYCN, BMPR2, EYS, SYT1, NKD2, BAIAP3, RYBP, KCNH5, HELZ, TEX264, SMPD3, VWCE, CHD9, AP3B2, ZNF107, ZNF7, CST4, TSPEAR, SPATA2L, RMP64, RAB17, HMHB1, PARP6, FAM219B, COX7B2, MECOM, INHBB, RGS16, HTR2B, DKKL1, LHFPL6, NOL4, INA, TRIM55, DLGAP2, CIAO3, ELN, CLEC4C, SIGLEC15, SORBS2, PKIA, NF1, DDX11, CHD5, CAPRIN2, KDM1A, CSRNP3, CTNNA1, SERTM1, ZFP69, KANSL3, ZNF436, NUMA1, HBB, BCKDHB, CNTD1, GNA13, RIPPLY2, TOB1, CRABP1, PELI2, GALNT13, GPR27, HPN, GNGT1, TMEM201, SLC45A4, SRRM3, CYSTM1, YTHDF2, UGT1A9, RIMS4, CCND2, MARVELD2, MYO3A, ITGA2, RNF157, ZNF324B, FAM110B, BSG, RERE, ZDHHC23, IMPG2, C17orf67, SLCO1A2, SNAPIN, CDS1, ADSS1, HOXD4, EEF2K, MAB21L1, RAD50, XKR6, PLS1, CYSLTR2, KLHL25, BTBD16, SCRG1, AFF1, ATN1, MTHFD2L, KRT1, ME3, TMEM45B, CLCN1, SIK1, ZIK1, DCN, HECTD4, GPX2, ZNF48, NXPE4, MMP10, MSI2, CEP63, RLN1, POU2AF3, ZNF415, PIK3R3, THRB, SLC5A12, TMEM51, ANXA13, AKR1C2, LIN7A, SNAPC1, MSX2, BTNL3, CABCOCO1, PGM2, RERG, ALDH4A1, CFAP90, WBP1, FASN, NFE2L2, SRD5A3, AGR2, BCL2L15, STON1, CRACDL, SRSF7, ZNF580, C19orf33, HAPLN1, PLIN2, EPHA1, LEAP2, ZNF132, SETMAR, CALN1, FRK, TMEM97, MTMR7, TNRC6C, ENPP4, TMEM200A, KCNK5, HYDIN, FBXW7, ASPRV1, MTPAP, MEGF9, GPAM, CD1E, ADH6, ANKS4B, AKNA, PREX2, SULT4A1, RNF43, ZNF747, ZNF239, GBP4, ZNF625, MT1M, ZDHHC21, SLC61A1, RHOB, NFIB, KCNK12, NAPA, MPZL2, SLC38A3, ANKRD50, CSNK1A1L, IYD, TRIM13, PDE10A, EXO1, ZNF280A, EPHA7, TRUB1, SPAG17, TNFRSF21, ITGA1, MYH15, CYP1A1, ACSL1, RAB11FIP1, TCF15, GOLM2, ATAD3A, RDH10, ELMOD1, RNF217, ZFP57, CREB3L1, GCOM1, ROS1, ANKRD33, MUC16, USP43, NLK, NTAN1, MCM3, HOXC13, TNNI3, GLTP, IMMP2L, HS3ST4, SLC39A6, GDF15, FIG4, PCDH1, AMTN, SLC26A1, HBD, ANKRD9, KCNC3, CREB3L2, BAIAP2L2, STK39, ASIP, ST8SIA6, MCM5, RDH12, SLCO1C1, GALM, SLC67A2, SRP9, MAB21L3, MACROD1, YTHDC1, CABP7, DUSP6, KRT4, IL17A, SYCE1, SPIRE2, TTC21A, KCNMB3, FAT3, C1orf116, C1QTNF12, TRMT44, TRIM6, WIF1, RBP4, PLA2G10, GZMH, APRT, INAVA, FBXL20, TTN, MRPS25, PIK3R1, GATD3, ACP1, MIGA1, LGR5, FARSA, NDRG2, SUCO, RGS4, FOS, SRSF4, MOSMO, PGCKA1, TAL2, PPP1CC, SLC10A5, CUZD1, NUDT4, BAMBI, LHFPL3, DEGS2, CLEC4D, CR2, ZNF404, A2ML1, NCAM2, HRH4, ENKD1, DQX1, SPATA4, HS3ST1, PPFIA4, TNNC1, SERPINB2, RAB20, SENP7, STAB2, NALF1, ZNF611, PTPN13, MYF6, SH3GL3, TMEM147, MLH3, WSCD1, CAPS, ARHGAP12, HTR7, EPHX2, MYH14, CPA2, SNRPG, MBTD1, GCSAML, TDRD1, HTR1B, PSMA8, MOCOS, ARHGEF7, POU3F1, KYNU, PLEKHH3, PSME3IP1, ANKRD35, B4GALNT2, ALDH1L1, CAPSL, ARMC3, N4BP1, MEX3A, FAM110A, ACSM1, ATP8B2, KLF5, KLRF1, SULF1, CPEB3, TMEM52B, ACKR1, ZNF518B, ETNPPL, MORN2, DRC7, ZNF671, VEGFA, ZSCAN21, BUB3, ZNF610, ZNF197, LYG1, SH3BP5, GLYATL2, MAST1, CYB5R1, NHSL1, SCN7A, NAPEPLD, CNGA1, OGDHL, TIAM1, EHD4, GJB6, MUC20, GCLC, COX4I2, IL1RN, WDR35, PAQR7, SESN1, SH3YL1, C12orf71, NADSYN1, TNFSF18, KNOP1, LCA5L, TGM3, DIO1, ZNF407, VHL, SLC52A3, GRM2, C2orf15, GRIA1, LHX3, NELFA, WDR88, KLK9, ACP4, FRY, ARL14, GPR157, BCAS1, ASPSCR1, PMS2, ADCY6, SLC44A3, LONRF2, GPD2, HAUS3, CD46, HNRNPF, ADGRF3, SLC38A2, MMACHC, SPINK5, FHIP2B, SNRNP48, SORL1, TMEM54, CHMP1B, PEX13, KCNB2, LHX1, TOP3B, SLC22A2, CC2D1A, CACNG1, MACC1, QRFPR, ITSN2, DCAF5, PEMT, GRHL1, PALM3, IGSF11, RGMB, PSCA, SYTL2, ZFP3, ZNF519, IL18, WWOX, KRTCAP3, ZNF678, SMO, VIP, KRT7, SLC18A1, MEP1A, FAM13B, INSC, NODAL, PTPN23, HKDC1, MLIP, TRDN, RPL28, KCNJ15, CYP2J2, ZNF341, ZNF92, CDK4, LRRTM1, OCLN, BNIPL, SPMIP8, ZNF397, GALC, TRIM31, RASGEF1C, CFAP91, CASP5, BTNL9, EDN3, STAT6, SCARB2, KLC4, RNF208, SUSD4, WDR70, EPS8, PRSS50, FBLL1, LIPC, CLEC4E, SLC27A2, ACOT11, PRXL2B, IRAK4, STYK1, FAM13A, MRC1, BCL2L1, KLK5, TMEM229A, PIMREG, CARF, PAK6, CATSPERB, FMN2, TFF1, GRSF1, TMEM139, ACACA, IDI2, ZNF875, HEYL, SPRY2, KIF12, KCTD14, SH2D4A, NOL4L, R3HDM2, DNAJC27, NT5C2, PM20D1, ZNF296, NEDD4L, UPK1A, RIMS1, PRKCB, INSR, TRA2A, GPC5, KLKB1, HSP90AA1, CTSW, USP40, SPINK1, KCNH2, RHOV, TGFBR3, ENAM, TOM1L2, MANSC1, CST5, TBX3, IL12B, DGKB, PPCDC, EIF4G2, CSNK2A3, EHF, CCL7, DNAH14, BCHE, FARP2, SFRP5, CIRBP, ZNF593, IGSF22, MRPL16, NPAS2, MIIP, ZNF705A, IMPDH2, SLN, HMG20B, HNF4G, MLLT6, BMP2, CRP, SLFN14, DHRS7B, SLC2A10, CTNND1, FCHO1, TRIML2, ANO8, HOXC4, SLC7A11, CDIN1, HLTF, TNS4, COBL, USP3, RFPL4B, ADH1C, PIWIL2, RPE65, AMACR, LHX2, ANKS1A, TTC39A, CYP2S1, HNF4A, ACSBG1, BATF, RFFL, PTPRR, GARNL3, TRAK1, H3-3A, ZNF382, SLC18A2, CYB5B, PTP4A2, CBLC, FOXP2, ZNF200, MAN1C1, MAP1LC3C, DUSP11, AKR1C3, PLEKHA5, TRIM67, SDCBP2, GSTCD, HILPDA, SPTLC3, RALGPS1, HDAC1, MUC13, CD302, BRME1, MUC1, FAM221A, BLOC1S1, SLC29A2, HIP1, LRMDA, HBA2, TMEM8B, UPK1B, MRPL58, CCL24, SPRR2G

Column: 42003_2020_1491_MOESM4_ESM.xlsx-Gene_cluster_M1_2_E1_2-M2_genes
Caption: by distinct molecular patterns across somatic mutation, DNA copy number, methylation and GE (Fig. **1**)  Supplementary Data 1
Genes (922): BST2, DDAH2, PIEZO1, ARHGEF2, ITGA5, FBXO5, ZP1, GLB1L, SSH1, KLF12, LYN, PRDM8, SLC43A3, TPRG1, IRF1, HLA-DPA1, TESPA1, GREM1, TOX, DST, HOXB13, ADAMTS10, ONECUT1, PTPRN2, HS3ST3B1, CKAP4, SLC16A1, LPL, STXBP6, NRSN2, SRD5A1, RHOBTB1, KLF13, SERPINB1, GSTA4, ST8SIA1, BIN1, ELK3, CACHD1, OAT, ADAMTS14, FAM216A, EGFR, FOSL1, SH2B3, TNFAIP8, CCL4, KRTDAP, IFI27, OR5P3, LRFN5, PRDM1, SPEG, CGAS, LRCH1, PBOV1, EDNRB, ZNF454, MMRN1, GBP6, CD28, EOMES, PLCB3, RECK, GCK, COL5A1, FMNL3, NIBAN1, ANGPT1, SPSB1, B3GALT5, HTRA4, LRIG1, SST, PTPN18, SLC8A3, SGCE, PDZD2, TIMP2, PCDHGB1, NID2, PDLIM4, ZNF503, TSPAN10, PDX1, TIMP3, ADCYAP1, POU4F1, PLAGL1, ADAM19, RGPD5, COL26A1, PPP1R18, BEND6, HIVEP2, H6PD, GSTO1, FUT2, FADS2, ZNF492, COL7A1, LURAP1, RUSC2, POU2AF1, TREML2, H2BC12, PSMB9, C1orf54, HLA-DRA, LRRN2, CTLA4, SORBS1, TNFSF13B, S1PR3, DOK2, HSPA1A, NEIL3, PRTG, FBXL13, HDAC9, PCDHA6, RAP2B, DSC3, PHACTR1, DOK3, ODAD2, GPR37, MTRFR, PCDHGB7, PGR, LPIN2, ALDH2, TXNRD1, AFAP1L2, PON3, RAB31, CYTIP, SH3RF2, TFPI2, SEC14L1, MAP1B, IDO1, GPR84, SLC16A12, SLIT2, ADAMTS2, SMAD1, ZIC2, WWTR1, FBLIM1, ANXA5, PGBDF, GJA5, FNDC3B, TPST1, WFDC10B, CLDN11, CHRNB1, GFPT2, LCP2, SNCA, HAL, SIX1, HOXA10, FBLN2, C2CD4D, CIBAR1, KCNK17, WNT5A, CENPN, PCSK1, SLC22A9, FBLN7, CD69, GIMAP7, LIN28B, ARHGAP20, CXCL1, IGSF21, TRIM17, TICAM2, PRICKLE1, KCNH7, TM4SF1, RASAL3, CLIP4, MYLK, KCNJ2, TRIM47, LRTM1, PCDHB12, VSTM2A, FMNL1, MST1R, RNF166, FAT4, MBIP, HHIPL1, CCR8, FAP, SIPA1, R3HDM1, SPN, PITX1, CNN3, MEX3B, PCDHGB5, VSNL1, UTRN, FGF1, ALDH1A3, ADAM12, MS4A7, PCDHB2, TFAP2B, RNF145, HLA-DMA, PLEKHG3, IGF2BP1, SOCS3, ATP2B4, RASGRF2, PTGFR, CCL14, TUBB2A, PITPNC1, SP5, CD82, MN1, DMRTA2, ARL9, TAMALIN, ARHGAP11A, EXT1, GDAP1, EFHD1, TUBA4A, TUBA1C, ENPP6, FBXO17, EIF4EBP3, HLF, SORCS2, SUSD6, CNTLN, TYW3, SIK3, TLX3, ZDBF2, EYA4, THY1, TLR1, JAKMIP1, SLCO3A1, CNTN1, EIF5A2, RUNX2, CBS, HMCN1, S1PR1, LIMA1, SLAMF1, LY96, S100A2, IL22RA2, PDE4B, ATF1, OR10A3, ACRBP, F3, NXPE3, KCNN3, BOC, PARVG, PAX6, GZMA, NRN1, FKBP10, MSRB1, C2CD4C, OXCT1, GPRC5B, DIP2C, RASGRP2, SOX2, PCDHGA3, FPR3, CCL3, MTHFR, GDF6, C1RL, LOXL2, SOX18, ADGRL4, COL6A2, CLIP3, C6, KHDC1, BLVRA, PIK3AP1, ZSCAN12, PROK2, XAF1, TCP11L1, PRICKLE2, LILRB2, MATK, MOB3A, DPYSL3, PDE4A, SLC20A2, TCF4, SERPING1, ATP2A2, CACNA1A, OTX1, MDC1, COL14A1, AXIN2, DENND2B, GPR68, BCR, ISL1, DYNLT5, ACSS3, FZD1, CMTM2, PDE1A, PTPRN, TRPA1, TMEM26, UBE2L6, FAM124B, ZNF608, PLCL2, ITPRIP, PAX7, THRA, IFFO1, DOCK10, TRIM65, RIIAD1, UBR4, PGK2, PDZRN3, TRIM58, LUZP1, CHIA, TDRD10, TBX18, EMILIN2, OSMR, ITGB2, SHANK3, UBE2E2, PXK, KRT83, MEIS1, NEFH, CCDC9B, MSRB2, NETO1, CD200, ABL2, CDK14, SHF, KLF9, CD44, CDO1, HOXC9, LCE1C, ZCCHC14, EBF2, STXBP5L, EVA1A, WHRN, MICU3, CPNE8, NCKAP1L, UPB1, CPPED1, NDNF, H4C11, IGSF5, RAPGEF5, PDLIM3, HLA-DQB2, ITK, FAT1, ITIH4, JAM2, PPP4R4, KCNE1, HIC1, SLC36A2, MCUB, TCL1A, BCL2, IRAK3, SQOR, CYP2E1, DYNC1I1, SLFN12L, SACS, CD163L1, CD247, GABRG3, SHANK1, KLHL14, RNF32, S100A9, CD6, SLC24A4, PPP1R14A, CD33, EMP1, CHST3, TMEM171, ZC3H12D, DNAH11, POLE4, PROM1, TRIB2, ANK1, CCDC85A, CD274, CLIC6, LAMP5, TNFRSF1B, CPT1A, PPP1R2B, HOXA11, PTX3, PER1, LOC728392, FRMD4B, GPR107, SPON1, C3AR1, LDLR, GNB4, LPXN, FAM20C, RNF216, ZNF626, PLCXD3, CREB5, FLI1, FBN2, CH25H, CD58, MAPK8IP1, HOXA9, RUBCNL, LIMK1, NEURL1B, RASGRF1, NOD2, RBBP8, DYNLT4, ADAMTSL3, HLA-DOA, PCDHB16, NPAS4, TBX15, BSCL2, LEP, DCLK1, ZNF486, MGARP, OR10H1, FOXK1, TNFRSF10D, OR5M11, VIM, CCDC178, BHLHE40, ALDH7A1, POPDC1, PMEPA1, RPL39L, FOXA3, UBE2Z, DCK, NFKBIE, SCARA5, HOXA7, MMP23B, SYNDIG1L, CA10, TXLNB, NDST3, ZNF532, GNGT2, FIBIN, LTBP1, CXCL2, USP4, PDCD1LG2, ST3GAL6, CAVIN2, CTNNBIP1, COG5, MTNR1B, NLRP7, GLT1D1, GALNT2, CLEC5A, CYP27A1, ADRB3, ZNF75A, EVA1B, MGLL, DRC8, TMEM106A, MET, SCRN1, SSTR2, KBTBD11, SIRPB1, PALD1, PCDHGC5, ITSN1, FPR2, BTN3A3, MS4A1, COL12A1, TNFAIP3, LAPTM4B, PEAR1, TMEM37, LOXHD1, TENT5A, CASP7, ARPC1B, WDR25, MEP1B, RGS2, STAG1, GDF3, STK32B, CA3, DAB1, CAPN14, IGF1R, GANC, BCL2A1, ZNF496, DIRAS3, LRRK1, ST8SIA4, VCAM1, TRAF1, GATM, GRAMD1A, MXRA7, CLDN9, MAP3K8, FOXF1, RTP4, TUBB8, CCDC80, LILRA2, AGBL4, SYDE1, SPESP1, TMOD3, ERP29, TTYH2, ZFHX4, LTB4R, VIPR2, AGA, KCNC4, FXYD5, PKDCC, L1TD1, CDH13, IRX5, TIPE3, RAB29, TRIL, MYO1G, CHODL, MYOM2, FEZ1, CHI3L1, TEX30, SIGLEC12, RGL1, GNE, GPNMB, KLHL22, ARID5B, EREG, MYC, ATP1A1, ACTR3, FAS, IFI16, NCAM1, FLT4, SMAD7, NNMT, DUSP14, NELL1, GNG12, COMP, CSNK1G1, BMP4, RHOH, PLPPR1, TTR, HSD3B1, CD72, CXCL10, FUT4, FAM184A, CCDC88A, SLC1A2, WASHC4, FOXD1, HMGCLL1, SALL1, NEK6, RYR2, C1QC, SLC17A8, RYR3, CD53, B4GALNT1, ABR, MEF2C, CDCA7L, HAVCR1, HOXD13, CDH5, ICAM2, DRC9, DDX43, PCDHB4, ARHGEF26, GSTM1, UMODL1, PLAAT4, TRPS1, MEOX2, CFLAR, BNC1, C14orf39, IL18RAP, ECHDC3, KCNJ8, ELL3, NFATC1, SHOX2, NTNG1, ELFN2, SNX18, HMGA2, IFIT3, VAV1, ACTRT3, SLC2A3, CHSY1, ATL3, KIRREL1, PEG3, ST6GALNAC5, G6PC1, ENTPD1, ATP2A3, PNMA2, KLF4, PRTFDC1, AMDHD1, LPA, AKIP1, MYADM, TPM2, FAM78A, EFR3A, HHEX, IGF2BP2, ADHFE1, NDE1, AMPH, SLC47A1, SMIM43, GRK4, AKIRIN2, TRAF3IP3, PYGO1, DMC1, PTHLH, IFIT1, SHE, CDC25B, ZNF154, NTRK2, IRF8, CD84, PTGER2, FNDC1, PSMB8, TMEM204, CYP2C19, MS4A4A, IRF4, RPL22L1, SEZ6, ANKRD53, STX1B, CORO1C, SIRPA, SGK1, PXDC1, C1orf162, NLRC5, PCDHB3, ZDHHC1, MYOZ3, UBLCP1, WDR81, COL23A1, SOX7, CYTH4, FOXC2, CCDC190, TLL1, ITGA4, CMTM3, ICAM1, RCAN1, DEGS1, EHBP1, WNT3A, NT5E, MADCAM1, GIMAP2, ZNF648, SHB, VMP1, B2M, IL20RB, KMO, LIX1L, KPRP, PCDHGB6, CD163, GJA3, FLT3, IGF1, PPTC7, MOB3B, C16orf54, TGFB2, APBB1, RNF212, PCDHB6, CPED1, FOXE1, GPR183, MTHFD1L, ACTB, ARHGEF25, TXNRD2, DUSP7, SKA2, GPR18, TNFRSF1A, SLC5A7, TNFRSF9, BIN2, SAXO1, USP13, TRAF2, TENM2, COX8C, MLXIP, DSG3, ZNF521, TIFAB, RNF115, ARID5A, MSC, ANKLE1, AHNAK, AKR1D1, FOXP1, JPH4, SLC35F4, CASP1, PCDH7, SLC15A3, IGFBP5, GNA12, HIF1A, DOK5, SH2D7, TXNDC17, LOX, BCAR3, TFAP2A, NABP1, SLC9D1, TFAP2C, TUBGCP2, FUOM, SLC2A14, CD34, CRYAB, ST6GALNAC2, STARD4, GRAP2, RHOJ, RIOX1, AQP9, COL4A2, MIA2, ARHGAP15, GPR150, CLYBL, NFAM1, RASSF10, CALCOCO2, TAT, DEMA1, PTCD2, FIGN, BCL11A, IRF2BP2, SVIL, SERPINB13, SDR16C5, LRRC4, SOX9, ODC1, NKX2-8, BAALC, PIAS2, DSP, USP44, GUK1, SSBP3, OSR2, EFCAB13, PARP14, PIK3R5, CDK6, LRRN1, PLEKHH2, TRPM8, BRCA2, RIC3, HOXD11, RAMP1, TRPC1, GSN, ARHGEF1, MYO7A, GAB1, BOLL, CALHM5, RNASE2, DAAM1, PRDM5, PDPN, DENND5A, APC, MMP3, MS4A6A, FGF5, CYP4X1, HSD17B12, HLA-B, IFNGR2, SLFN11, H3C12, CHST11, TRA2B, NKAPL, CSGALNACT2, PARVB, SPI1, PLK2, ADRA1D, KCNE3, RGS10, FGF14, EVI2A, PANX1, CKB, MAMDC2, PADI2, NPAP1, TMEM190, MIA, KCNQ5, ANXA2, ADAMTSL1, ELOVL3, PHYHIPL, UCHL1, TNFSF8, TMEM101, CCL4L2, ATP8A2, ELOVL5, DRC2, IL23A, GTSF1, LRRC8C, MYCT1, CALHM6, FAM43A, LAMC1, PCDHGA10, NMUR2, SLC17A9, PCDHB10, NR5A2
